Paper: PMC3881383
Source: Rummagene, which extracts columns of genes from supplementary tables. Genes are given as human symbols even where the study used another organism, and not in the table's order.

Column: CRIM.UROLOGY2013-810590.nxml--Unnamed_0
Caption: RCC (CCPRCC), a recently recognized entity. Immunohistochemical markers are helpful in the differential diagnoses (**Table 2**)  The immunostain profiles of Xp11.2 RCC and its close mimickersTFE3Cathepsin KCK7VimentinAMACRCD10CA9
Genes (5): KRT7, MME, CA9, AMACR, TFE3
